Gene lists read by software from the paper's tables and supplementary files (Rummagene). Names were converted to human gene symbols, whatever the organism studied; row order is not kept.

Genes (6): CXCL1, CXCL2, IL10, IRF4, IRF5, TLR2
Column: Table_1.docx-0-Gene_name
Caption: a RT-PCR with exon-spanning primers, Quantitect primer assay (Qiagen), or TaqMan probes (Supplementary Table **1**)  Click here for additional data file

Paper: PMC6294129
